Paper: PMC2674123
Gene lists read by software from the paper's tables and supplementary files (Rummagene). Names were converted to human gene symbols, whatever the organism studied; row order is not kept.

Column: v1.xml-Table1-Protein_Accession_Number
Genes (22): COL3A1 TUBA1C HSPA5 EEF1A1 ACTA2 VIM HSPA8 MARCKS HSPD1 PFN1 S100A11 HSPA9 SNCA ANXA1 UCHL1 NME2 EEF1A2 SFN HNRNPK ACTC1 ACTB NME1
